Source: Rummagene, which extracts columns of genes from supplementary tables. Genes are given as human symbols even where the study used another organism, and not in the table's order.

Genes (1000): A4GALT ABCA12 ABCA3 ABCB4 ABCC11 ABCD4 ABHD2 ACOT4 ACSF3 ACTL8 ACTN1 ADAMTS15 ADAMTS8 ADAMTSL5 ADAT3 ADCY9 ADGRG1 ADRA2A ADRA2C ADRB1 AFAP1L1 AFF3 AGR3 AGTR2 AHRR AIF1L AK3 ALDH3A1 ALDH3B1 ALPI ALPP ALX4 AMBP AMFR AMN1 AMZ1 ANKFN1 ANKRD2 ANKRD6 ANKRD60 ANO1 ANO10 ANPEP AOPEP AP1B1 APBB2 AQP7 ARC ARF1 ARHGAP15 ARHGAP35 ARHGEF10L ARHGEF26 ARID5B ARL3 ARRB1 ASB13 ASB2 ASCC2 ASPG ASTN2 ATG13 ATP10A ATP11B ATP2A2 ATP6AP2 ATP8B1 ATP9B ATXN7L1 ATXN7L3B AUTS2 AXDND1 AXIN1 B3GNT6 BANP BCAS4 BCL2 BCL3 BCL6 BCL7A BHLHE41 BLCAP BLTP2 BMF BMPER BRI3BP BRPF1 C19orf33 C19orf81 C1QTNF1 C1QTNF6 C4orf51 C5AR2 C6orf132 C7orf25 CABLES1 CABLES2 CACNA1D CACNA1I CACNG4 CADM1 CAMK1G CAP2 CAPN12 CAPN8 CAPZB CARD11 CASP7 CASZ1 CBFA2T3 CBLN1 CCDC200 CCDC3 CCDC7 CCDC88A CCDC88C CCDC9B CCL28 CCR1 CCR6 CCR7 CD180 CD22 CD276 CD300H CD34 CD47 CD7 CDCA4 CDH17 CDK1 CDK5RAP1 CDKL4 CDKN3 CDON CDT1 CDYL2 CEACAM16 CEACAM3 CELSR1 CEMIP2 CENPF CENPX CEP135 CEP295 CFAP206 CFAP99 CHCHD5 CHCHD6 CHD9 CHGA CHPT1 CHRNA9 CHSY1 CILP2 CIPC CISH CITED1 CITED4 CLASP2 CLDN25 CLMB CLPSL1 CMBL CMTM6 CMTM7 CNOT7 CNTROB COL18A1 COL2A1 COL4A6 COL6A2 COPS8 COX4I2 CPA4 CPN2 CPQ CPT1A CRADD CRB2 CREB3L2 CRISPLD2 CRKL CRYBB2 CSAD CSPG4 CSRNP3 CST6 CTAG2 CTBP1 CTCF CTPS1 CTSC CTSD CTSH CTSZ CUEDC1 CUX1 CWH43 CXXC5 CYB561 CYBC1 CYP1B1 CYP24A1 CYP2B6 CYP4F8 CYRIA DACH1 DBN1 DCAF10 DCAF4L2 DCAKD DDX10 DDX18 DDX19A DECR1 DEGS2 DEPTOR DGKZ DHRS3 DHRS9 DICER1 DLG1 DLG2 DLG5 DMRT2 DNAH11 DNAH14 DNAL1 DNMT3A DOCK1 DOK7 DOP1B DRC8 DSN1 DUSP29 DYRK1A E2F6 EBAG9 ECE1 EDEM3 EDF1 EDN1 EEIG1 EFHD2 EGR3 EHD1 EHF EIF4A2 EIF4H ENPP2 ENTPD3 ENTPD6 EPHA6 EPS15L1 ERH ERICH3 ESR1 ESRP2 ETNK2 EVL EXO1 EYA4 EZR FABP3 FABP6 FAH FAM133B FAM13C FAM174A FAM174B FAM181B FAM184B FAM241A FAM9C FASN FAT1 FBP1 FBRS FBRSL1 FBXO32 FFAR4 FGD3 FGF3 FGR FHL2 FILIP1L FKBP4 FLNB FMN1 FNDC3B FOS FOXC1 FOXK1 FOXN1 FOXP1 FPR3 FRMPD2 FRS2 FSCB FST FTO FUT4 FXYD4 FZD9 GAA GAB2 GADD45B GALNT10 GALNT4 GALNT5 GALNT7 GAPVD1 GAS6 GASK1A GATA3 GATA4 GATA5 GBA3 GBE1 GCLC GET4 GFRA4 GGTLC1 GHRH GINS3 GJA1 GJA4 GLS GNG7 GOLPH3 GPAT3 GPAT4 GPC6 GPD1L GPR26 GPR37L1 GPR68 GPR87 GPSM1 GRB10 GRB14 GREB1 GREB1L GRHL2 GRIA3 GRIK3 GRIK4 GSE1 GSG1L GUCA2B GUCD1 H1-0 H1-8 H3-5 HABP2 HADH HAPSTR1 HASPIN HAUS1 HCK HEMK2 HERC6 HES1 HHAT HILPDA HIPK2 HIVEP3 HOGA1 HOXB8 HOXC10 HSD17B2 HSP90AB1 HSPA8 HSPB1 HTT HUNK ICOS ICOSLG IER3 IER5L IGF1 IGF2BP1 IGFBP1 IGFBP4 IGSF21 IKBKG IL19 IL24 IMPDH1 INHBA INHBB INPP4B INPP5A INSM1 IPMK IPPK ISYNA1 ITGB5 ITGB6 ITIH6 JAK1 JARID2 JMJD1C JPH2 JUP KAT6B KAZN KCNA3 KCNC1 KCNE4 KCNH8 KCNJ1 KCNJ11 KCNJ2 KCNK2 KCNK5 KCNK6 KCNK9 KCNMA1 KCNS3 KCTD11 KCTD15 KCTD3 KCTD6 KDM4B KEAP1 KIAA0040 KIAA0232 KIF13B KIF16B KIF21A KIF4B KITLG KLF13 KLHL34 KLK12 KMT5B KPRP KRR1 KRT13 KRT18 KRT19 KRT37 KRT73 KRT8 KRT80 KRT85 LAMB1 LAMC1 LAMC2 LAPTM4A LAPTM4B LDB1 LDLRAD3 LETM1 LGALS2 LGR6 LIMCH1 LIMS1 LINGO1 LITAF LIX1 LMAN1L LMNTD1 LMX1B LPAR4 LPP LRIG1 LRP4 LRRC74B LRRN3 LSM3 LTBP1 LYPD1 LYPD6 LYRM1 LYRM9 LYZL1 MACO1 MACROH2A2 MAD1L1 MAGEB17 MAGI3 MANBAL MANEAL MAP2K7 MAP3K14 MAP6D1 MAPK13 MAPKAPK2 MARCHF10 MARK2 MAST4 MAX MBNL2 MBOAT1 MCCC2 MCF2L MCFD2 MCHR1 MECOM MED13L MED28 MEF2A MESP2 METRNL METTL4 MGST2 MICAL2 MICAL3 MICB MIDEAS MINDY4B MLLT10 MLN MLPH MMP17 MPP7 MPPED2 MREG MRFAP1 MRPL14 MRPL45 MRPS10 MRPS22 MRPS23 MS4A15 MSLN MSMB MTMR12 MTPN MYB MYBBP1A MYEOV MYO18A MYO3B MYOF MYOG MYRFL MYZAP NAALADL2 NAIF1 NAT9 NAV2 NCAM2 NCBP3 NCF2 NCKAP5 NCKAP5L NCOA1 NDST2 NDST4 NEB NECAB3 NECTIN1 NEFH NEK10 NENF NFASC NFIC NFX1 NHLRC1 NHLRC2 NKAIN1 NMNAT1 NMNAT2 NOX5 NOXRED1 NPEPPS NPSR1 NPY5R NR2C1 NR2F2 NR5A2 NRGN NRIP1 NRXN2 NTM NTN1 NTPCR NTRK2 NUDT14 NUDT6 NXNL2 NYAP2 OAZ2 ODF1 OLFM2 OLFML3 OLIG1 OPCML OPHN1 OPRL1 OR10H4 OR1F1 OR6B3 ORMDL3 OSBPL3 OSGIN1 OSTF1 OXR1 OXT P2RX2 P2RY2 PADI3 PADI4 PAK4 PALLD PANX1 PARD6B PCDH1 PCMTD2 PCP4 PCYT1A PDCD10 PDCD6IP PDE8B PDF PDHB PDHX PDLIM3 PDPR PDZK1 PFDN4 PGBD5 PGCKA1 PGK1 PGLYRP2 PGR PGS1 PHACTR1 PHACTR3 PHF14 PIK3R1 PIP PISD PKDCC PKNOX1 PLA1A PLA2G6 PLAC8L1 PLCD3 PLEC PLEKHA7 PLEKHG5 PLOD2 PLXDC1 PNPLA7 PNRC2 POFUT3 POMGNT2 POP1 PPARGC1A PPARGC1B PPDPFL PPFIA1 PPIF PPP1R3B PPP1R9A PPP2R2C PRAG1 PRDM11 PRDX4 PRELID2 PREP PREX1 PRG4 PRKAG2 PRKCE PRLH PRLHR PRLR PROP1 PRR23E PRR35 PRR5 PSD4 PSG9 PTGES PTGR1 PTMA PTP4A1 PTP4A2 PTPN1 PTPRO PUM2 PXDC1 PXDN PXDNL QRFP QTGAL RAB11FIP3 RAB11FIP4 RAB18 RAB30 RAB31 RAB3GAP2 RABEP1 RAD23B RAD51B RAI14 RALGAPA2 RALGPS2 RAPGEF1 RAPGEF2 RAPGEFL1 RARA RASA3 RASGRP1 RBBP8 RBFOX1 RCOR3 RD3 REDIC1 RERG RET RETREG1 RETREG3 REV1 RFT1 RGS10 RGS18 RGS9 RHCG RHO RHOB RHOD RIN2 RLF RLN2 RNF223 RNLS ROBO2 ROBO3 RPS6KA2 RPS6KL1 RRBP1 RREB1 RTN1 RTN4 RUSC2 RXRA S100A1 S100A6 S100G S1PR3 SATB1 SBNO2 SC5D SCARB1 SCGB3A1 SCNN1A SCOC SDCBP2 SDHB SDK2 SEC14L2 SEC14L6 SELENON SEMA3C SEMA3G SEPTIN9 SERPINA1 SERPINA6 SERPINF1 SETBP1 SFMBT1 SGK2 SGK3 SH2D4B SH3BP4 SH3RF2 SHANK2 SHC2 SHISA2 SHROOM2 SIAH2 SIDT2 SIGIRR SIGLEC15 SIK1 SKA1 SKIL SLC12A3 SLC13A2 SLC13A5 SLC14A2 SLC19A3 SLC1A2 SLC1A3 SLC24A3 SLC25A36 SLC25A42 SLC25A45 SLC26A1 SLC29A1 SLC2A1 SLC31A2 SLC37A3 SLC38A5 SLC40A1 SLC45A1 SLC47A1 SLC66A1 SLC6A6 SLC6A9 SLCO2A1 SMAD7 SMARCA4 SMARCE1 SMIM15 SMOC2 SMU1 SNAP29 SNTB1 SNX24 SORBS2 SOX8 SP3 SP7 SPANXN4 SPATA12 SPATA18 SPEF2 SPIN1 SPINK13 SPINK4 SPINK7 SPOCD1 SPOCK3 SPOPL SPRED2 SPTBN4 SREBF1 SRSF10 SSR3 ST14 ST3GAL4 ST6GALNAC5 ST8SIA6 STARD13 STC1 STC2 STK11 STK24 STXBP2 SUB1 SUGP2 SULT1A1 SUSD2 SVIL SYNDIG1 SYNE2 SYNE3 SYNJ2 SYPL1 SYT12 SYT4 SYT8 SYTL3 TAC4 TACR2 TACR3 TAF8 TANC1 TBC1D16 TBC1D32 TCF15 TCIM TCIRG1 TCP10L TEDC1 TENM3 TEX14 TEX36 TFAP2C TFCP2L1 TFF1 TGFA TGIF2 TGM2 TH THBS1 THOC5 TIAM1 TIMM22 TIPARP TKTL2 TMEM100 TMEM11 TMEM120B TMEM132B TMEM186 TMEM210 TMEM229B TMEM266 TMEM267 TMEM270 TMEM52 TMPRSS3 TMPRSS4 TNNC2 TNS3 TOB1 TOB2 TOM1 TOR4A TPBG TPCN1 TPD52L1 TPM1 TPM3 TPRG1 TPSG1 TRABD2B TRH TRIM55 TRMU TRPC7 TRPS1 TSKU TSPAN15 TSPAN5 TSPEAR TSPYL5 TTC39A TTYH3 TUBA3E TUBGCP3 TXNDC11 TXNDC2 UBC UBE2I UBE2T UBIAD1 UBTF UCK1 UHRF1 UMODL1 UNC13B UNC5D UNCX UNKL UPF1 USP25 USP31 USP35 UXS1 VASH1 VASN VAV2 VAV3 VCAN VDAC1 VLDLR VPS26C VRK2 VTCN1 VWC2L VXN WASF3 WBP1L WDR45B WDR75 WFIKKN2 WIPI1 WNK1 WWC1 WWC3 XBP1 XRCC3 XYLT1 XYLT2 YBEY YIPF5 ZBTB37 ZBTB38 ZBTB40 ZBTB46 ZDHHC20 ZIC3 ZMAT4 ZMIZ1 ZNF107 ZNF185 ZNF346 ZNF385B ZNF44 ZNF485 ZNF529 ZNF536 ZNF552 ZNF587 ZNF609 ZNF675 ZNF750 ZNF91 ZNRF1 ZSWIM6
Column: aaz7249_Data_file_S2.xlsx-duplicate_genes_kept-ERa_45_E2
Caption: aaz7249_Data_file_S2.xlsx

Genes (356): A4GALT ABCC6 ABTB3 ACBD5 ACTL7A ADAM11 ADAM18 ADAMTS5 ADAMTSL5 ADCY9 ADCYAP1R1 ADIG ADRA2C ALG2 AMZ1 ANGPT1 ANKRD33 ANPEP AOPEP AP4E1 APAF1 APC ARL3 ATAD1 ATP1A4 ATP9B ATRN ATXN7L1 ATXN7L3B BAIAP2 BICRAL BLOC1S5 C12orf42 C9orf152 CABLES1 CABLES2 CACNA1E CACNB2 CACNG1 CACNG4 CALCOCO2 CALN1 CAMK1G CAP2 CARTPT CCDC196 CCDC200 CCDC3 CCN4 CCR7 CD22 CD47 CD7 CD83 CDC42EP4 CDH18 CDKAL1 CDYL CELSR1 CEP135 CERT1 CHST11 CISH CLNS1A COL15A1 COL5A1 CSNK1A1 CST6 CTAG2 CTBP1 CTPS1 CTSD CUEDC1 CWH43 CYB5B CYP26B1 CYP2B6 DCTN2 DEGS2 DIPK2A DLG1 DLG2 DNAAF9 DNAH11 DNAL1 DNM1L DOCK1 E2F6 EDN1 EFNA5 EGR3 EIF3L EPHA6 EPHB1 EPS15L1 ERBIN ESR1 ESRRB FAH FAM124B FAM133B FAT3 FBRS FERMT1 FGD6 FGF14 FHL2 FKBP4 FKBP6 FMN1 FOXB1 FRMD3 FSTL4 FURIN GABRB3 GADL1 GALNT17 GALNT4 GATA4 GATM GCLC GCOM1 GET4 GLMN GON7 GORAB GPAT4 GPR179 GPR37L1 GREB1 GRHL2 GRIA3 GRIK4 GSAP GSE1 GSG1L H1-7 H3-5 HLA-A HMHB1 IER3 IER5 IGFBP4 IL23A INPP4B INSM1 INSM2 IPMK IQSEC3 ISCA2 ITPR1 IZUMO1R JAK1 JAKMIP1 JPH2 KATNIP KCNK5 KCNK9 KCTD15 KCTD16 KCTD3 KCTD6 KDM4B KIF4B KITLG KLHL11 KRT19 KRT37 KRT8 KRTAP29-1 LINGO1 LRRC37A3 LRRC4C LRRC72 LTBP1 LUZP2 MAF MAP6D1 MAPK14 MBOAT1 MCTP2 MEOX1 METTL13 MICALL2 MIDEAS MIMS2 MOK MPPED2 MREG MROH5 MVK MYLIP MYOC MYOF NAIF1 NARS2 NAT9 NCOR2 NFIC NHLRC1 NKAIN1 NOXRED1 NPIPA7 NPSR1 NRIP1 NTN1 NUDT12 NXNL2 NYAP2 ODF1 OLFML3 OPCML OR2L3 OR6C75 ORAI3 OSGIN1 OSTF1 PANX1 PAPLN PAPPA PARD6B PARP1 PCSK6 PDE2A PDPR PDZK1 PDZRN4 PEDS1 PGR PHACTR1 PHOX2A PLCB4 PNPLA7 POFUT3 POLR3C POP1 PPARGC1A PPP1R17 PPP2R2C PRAG1 PREX1 PRG4 PRKCE PRLH PTGES PTPRT PUF60 PUS1 RAB30 RAD18 RALY RALYL RAPGEF3 RAPGEFL1 RARA RBBP8NL RBM26 RETREG3 REV1 RHOT1 RIPOR2 RNF223 ROBO2 RP1 RTN1 RUNX1 S100G SATB1 SBNO2 SC5D SERPINA1 SERPINA6 SETMAR SH2D4B SIPA1L2 SKIL SLC12A5 SLC22A31 SLC25A39 SLC40A1 SMOX SMPD3 SNX24 SOX17 SPINK4 SPOCD1 SPRED2 SPTSSA SSTR5 ST6GALNAC4 ST8SIA2 ST8SIA6 SYT4 TAGLN TBC1D19 TBC1D32 TCF7 TCIM TENM4 TESC TEX14 TFAP2C TFF1 TGFA TGIF2-RAB5IF THBS1 THOC5 THY1 TIAM1 TIMP4 TMEM119 TMEM120B TMEM132E TMEM229B TMEM267 TMEM63C TMEM94 TOB1 TPBG TPM3 TPRG1 TPSG1 TPTE TRAF3 TRAPPC10 TRAPPC9 TREH TRPS1 TSKU TSLIG3B TSPAN15 TSPYL5 TTC17 TULP1 UBE2V2 UGT2B4 VAV3 VCAN VSX2 VXN WDR45B WDR89 WFIKKN2 WNK1 WWC1 XBP1 XKR4 YBEY YTHDF3 ZBTB40 ZMIZ1 ZNF366 ZNF385B ZNF397 ZNF502 ZSCAN31
Column: aaz7249_Data_file_S2.xlsx-duplicate_genes_kept-ERa_8h_E2
Caption: aaz7249_Data_file_S2.xlsx

Genes (1139): A4GALT A4GNT AACS AADAC ABAT ABCA12 ABCA3 ABCC11 ABCC2 ABHD10 ABHD17C ACOT12 ACOT4 ACOT9 ACSM6 ACTL6A ACTN1 ACVR1 ADAM18 ADAM2 ADAMTS1 ADAMTS12 ADAMTS15 ADAMTS2 ADAMTS5 ADAMTS6 ADAMTSL5 ADCY1 ADCY9 ADGRB3 ADGRG1 ADRA2A ADRB2 AEBP2 AFF3 AGFG2 AGR3 AGTR1 AGTR2 AKR1C3 AKT3 ALG10 ALG10B ALPP AMFR AMN1 AMOTL1 AMZ1 ANGPT1 ANGPTL1 ANKEF1 ANKFN1 ANKRD2 ANO1 ANO3 ANPEP AOAH AOPEP AP1B1 AP3D1 APPL1 AQR AR ARC AREG ARFGEF1 ARHGAP27 ARHGAP35 ARHGEF10L ARHGEF26 ARID1B ARID5B ARL3 ARL6 ARL6IP4 ARPP19 ARRDC3 ARRDC4 ASAH2 ASAP2 ASB13 ASCL1 ASH2L ASIC2 ATG13 ATOH7 ATP5PF ATP8A1 ATP9B ATXN7L1 ATXN7L3B AUTS2 AVL9 AXDND1 BBS4 BBX BCAS4 BCHE BCL2 BCOR BEGAIN BFSP1 BIRC6 BLTP3B BMAL1 BMP2 BMPER BNC1 BRI3BP BRIP1 BTNL3 BZW1 C11orf87 C14orf180 C16orf82 C19orf33 C19orf81 C1orf56 C1orf74 C5AR2 C5orf22 C6orf132 C7 C7orf25 CA8 CABLES1 CACNA1I CACNG4 CADM1 CADM2 CALN1 CAMK1G CAP2 CAPN12 CASP12 CASZ1 CBLN1 CBX4 CCDC102B CCDC148 CCDC167 CCDC179 CCDC198 CCDC200 CCDC3 CCDC60 CCDC63 CCDC7 CCDC88C CCK CCKBR CCL22 CCNB1 CCNF CCR6 CCR7 CD180 CD22 CD247 CD276 CD3D CD47 CD5 CD82 CD96 CD99 CDCA4 CDH10 CDH12 CDH17 CDH18 CDH2 CDH9 CDIN1 CDK1 CDK5RAP1 CDK7 CDKAL1 CDKL3 CDKN3 CDON CDYL CEACAM3 CEACAM7 CELSR1 CELSR2 CENPA CENPF CEP128 CEP135 CEP295NL CEP44 CFAP20DC CFAP418 CFAP99 CHAT CHCHD4 CHCHD5 CHD9 CHODL CHPT1 CHRM1 CHRNA10 CHST9 CHSY1 CIB2 CIPC CISH CITED4 CLMB CLMN CLPSL1 CLSPN CLSTN2 CMTM6 CNOT7 CNPY1 CNTN1 CNTN4 CNTNAP2 COA1 COBL COL11A1 COL14A1 COL15A1 COL18A1 COL2A1 COL6A1 COPS8 COQ5 COX19 COX5A CPA4 CPLX2 CPNE4 CPNE5 CPNE8 CPQ CRADD CRB1 CREB3L2 CRISPLD2 CRKL CRYBB2 CSAD CSF3 CSMD1 CSRNP3 CST6 CSTF2T CTAG2 CTBP1 CTBP2 CTCF CTNNA3 CTNND2 CTPS1 CTSD CUEDC1 CUX1 CWC27 CWH43 CXCL12 CXCL14 CXXC5 CYP2B6 CYTIP DACT1 DBX1 DCLRE1A DCN DDI1 DDIT4 DEGS2 DERA DGKZ DHFR2 DHRS7B DHRS9 DIPK1A DIPK2A DLG1 DLG2 DLG5 DNAH11 DNAH14 DNTTIP2 DOCK1 DOCK10 DOCK9 DOK7 DORIP1 DPF3 DYRK1A E2F6 E2F7 EAPP EBAG9 ECE1 EDEM3 EDIL3 EDN1 EEIG1 EEIG2 EFCAB9 EGF EGR3 EHF ELAPOR1 ELOVL5 ELP2 ENC1 ENPP2 ENTPD6 EPHA5 EPHA6 EPHB1 EPS15L1 EQTN ERICH3 ESPL1 ESR1 ESRRG ETAA1 ETV3 EXO1 EXT2 EZH2 EZR FABP3 FAM133B FAM135B FAM13C FAM170A FAM174A FAM184B FAM241A FAM47B FAM9C FAR2 FASN FAT1 FBLN2 FBRS FBXL17 FBXL20 FBXO32 FCRL1 FEM1C FFAR4 FGD3 FGF10 FHL2 FILIP1L FKBP14 FKBP4 FLT4 FMN1 FNDC3B FOXB1 FOXC1 FOXI3 FOXK1 FOXN1 FOXP1 FPR3 FRMD3 FRS2 FSCB FSHR FTMT FTO FYB2 FZD1 GABRB3 GADD45B GALNT4 GALNT5 GARIN2 GAS7 GATA3 GATA4 GATA5 GBA3 GCA GCFC2 GCLC GDPD1 GET4 GFRAL GJA1 GJA10 GJA8 GMDS GMEB2 GNRH2 GOLGB1 GPAT3 GPAT4 GPATCH2 GPC6 GPHN GPR139 GPR37L1 GPR68 GPRC5C GRAP GRB10 GRB14 GREB1 GRHL2 GRIA3 GRIK3 GRIK4 GRIP1 GRM3 GSE1 GSG1L GTF2H4 GUCA2B GUCD1 GYPA H1-0 H1-8 H2AC14 H3-5 H3Y1 H4C9 HABP4 HAPSTR1 HAS3 HAUS1 HEMK2 HERC6 HES1 HEY2 HHAT HIVEP3 HLA-DRA HMCN2 HNF4G HNRNPR HOMER2 HSCB HSD17B12 HSD17B4 HSPA8 HSPB1 HTR1A HTR7 HTT HYCC1 IER3 IER5L IGFBP4 IKZF3 IL15 IL16 IL18BP IL19 INHBA INHBB INPP4B INSM1 INSYN2B IPMK IPO8 IPPK IQSEC3 IRAG1 IRAK2 ISL1 ISLR2 ITIH6 JAK1 JAM2 JMJD1C JMY JPH2 KANSL3 KCNA3 KCNB2 KCNE4 KCNH8 KCNJ1 KCNJ2 KCNK16 KCNK2 KCNK5 KCNK6 KCNK9 KCNS3 KCNT2 KCNU1 KCTD1 KCTD15 KCTD16 KCTD3 KCTD6 KDM4B KEAP1 KIAA1217 KIAA2013 KIF13B KIF15 KIF2B KIF4B KIFC1 KITLG KLF13 KLF4 KLF6 KLHL14 KLHL34 KLK12 KPRP KRR1 KRT13 KRT19 KRT37 KRT8 KRTAP19-7 KSR1 KXD1 LAIR1 LAMA3 LAMP2 LAPTM4A LECT2 LIMCH1 LIMS1 LINGO1 LINGO2 LITAF LIX1 LLGL2 LMAN1L LMBR1 LMBRD1 LMO3 LMX1B LPP LRFN5 LRIG1 LRRC4C LRRC55 LRRC70 LRRN3 LTBP1 LTK LUZP2 LYPD1 LYPD6 LYZL1 MACIR MACROD2 MACROH2A2 MAF MAGEB18 MAGEB2 MAGI3 MANEAL MAOA MAOB MAP10 MAP1LC3C MAP2K7 MAP3K14 MAP3K9 MAP6D1 MARCHF10 MAST2 MAST4 MAX MBOAT1 MCCC2 MCHR1 MCOLN3 ME3 MECOM MED13L MEF2A MEI4 MESP2 METTL13 METTL4 MGAT3 MICB MICU1 MIDEAS MILR1 MINDY4 MINDY4B MIS18BP1 MLN MMP17 MMUT MOBP MOCS1 MOG MPHOSPH9 MPP3 MPP7 MPPED2 MREG MRFAP1 MRM1 MRPL14 MRPS22 MRPS23 MRPS33 MS4A6A MS4A7 MSLN MSMB MYLK4 MYO15B MYOF MYOG NAALADL2 NACC2 NAIF1 NANOS1 NAT9 NAV3 NBN NCAM1 NCAM2 NCKAP5 NDN NDST4 NDUFS4 NDUFV2 NECAB3 NEDD9 NEIL3 NEK10 NEK11 NELL1 NENF NEUROD6 NFAM1 NFIC NHLRC1 NHLRC2 NKAIN1 NKAIN2 NKAIN3 NME4 NMNAT1 NOD2 NOS2 NOVA1 NOXRED1 NPAS3 NPSR1 NPY5R NR2C1 NR5A2 NRG1 NRG3 NRG4 NRIP1 NRXN3 NSMCE3 NT5C2 NTN1 NTN4 NTPCR NUBPL NUDT14 NUDT6 NUFIP1 NXNL2 NXPE2 NXPH1 NYAP2 OC90 ODF1 OLFML3 OMG OPCML OPHN1 OPN5 OR10A7 OR13C5 OR2B2 OR2L2 OR4A47 OR4C15 OR5AC2 OR5M11 OR6B3 OR6F1 OR8S1 ORMDL3 OSBPL3 OSBPL9 OSGIN1 OSTF1 OTOA OTP OTUD4 OXNAD1 OXT P3H2 PACC1 PADI3 PADI4 PAH PAK4 PALLD PALM2AKAP2 PANK3 PANX1 PAPPA2 PARD6B PARP16 PARP8 PAX7 PCDH10 PDC PDE1C PDE4D PDE4DIP PDHB PDHX PDLIM3 PDP1 PDPR PDYN PDZK1 PEMT PFDN4 PFKFB2 PGCKA1 PGLYRP2 PGR PGS1 PHACTR1 PHF3 PHYKPL PIK3R1 PIP PKD1L2 PKDCC PKHD1 PLCE1 PLCXD3 PLD5 PLOD2 PLXNC1 PNPLA3 PNPLA7 POC5 PODXL POFUT3 POM121L12 POP1 POU5F2 PPARGC1A PPFIA1 PPFIBP1 PPIAL4E PPM1J PPP1R17 PPP1R2C PPP2R2B PPP2R2C PRAG1 PRDM11 PRDM2 PRDM5 PRDM9 PRDX1 PRELID2 PREP PREX1 PRG4 PRKCB PRKCE PRKD1 PRKG1 PRLH PRLHR PRLR PRR23E PRR5 PSG9 PSMD11 PTGES PTGR3 PTPRO PTPRT PWP1 PWWP2A PXDC1 RAB11FIP1 RAB11FIP3 RAB30 RAB3GAP2 RABEP1 RAD18 RAD50 RAD51B RAG2 RAI14 RALGAPA2 RALGPS2 RAP2C RAPGEF4 RAPGEFL1 RARA RASGRP1 RASSF8 RBBP6 RBBP8 RBFOX1 RBM19 RBMS1 RBP3 REDIC1 RERG RETREG1 RETREG3 REV1 RFK RFX6 RGS1 RGS12 RGS18 RGS6 RHOD RIGI RIMS1 RLBP1 RNF213 RNF223 RNLS ROBO2 RPL3 RPS29 RPS6KA2 RPS6KL1 RTN1 RUNX2 RUSC2 RXRA S100G SACK1B SATB1 SBNO2 SBSPON SC5D SCAND1 SCGB3A1 SCN11A SCNN1B SCOC SEC14L2 SEC14L6 SEC22B SELENON SEM1 SEMA3C SEMA3D SEMA3G SEMA6D SEPHS1 SEPTIN9 SERPINA1 SERPINA12 SERPINA6 SERPINB12 SERPINB9 SERPINF1 SERTAD4 SETMAR SFSWAP SGK3 SH2D3C SH2D4B SHC2 SHISA2 SHQ1 SIAH2 SIM1 SIM2 SKIL SKP2 SLC12A4 SLC14A2 SLC1A2 SLC1A3 SLC23A2 SLC24A3 SLC25A36 SLC25A42 SLC25A45 SLC26A1 SLC26A7 SLC27A4 SLC29A1 SLC32A1 SLC35F6 SLC37A3 SLC39A11 SLC39A13 SLC40A1 SLC46A2 SLC66A1 SLC6A15 SLC6A6 SLC6A9 SLC7A13 SLC7A5 SLCO1B1 SLCO3A1 SLFN11 SMAD3 SMC2 SMCO3 SNAP29 SNN SNRPB2 SNRPC SNTB1 SNTG1 SNX16 SNX24 SNX30 SORBS2 SOWAHB SOX3 SPACA9 SPACDR SPANXN4 SPATS1 SPDL1 SPEF2 SPIN4 SPINK13 SPINK4 SPINK7 SPOCD1 SPOCK3 SPOP SPOPL SPRED2 SPRYD4 SREBF1 SRGAP1 SRGN SSR3 SSX2IP ST3GAL2 ST3GAL4 ST8SIA6 STARD13 STARD3NL STC2 STK24 STOX2 STRA6 STS STXBP2 STXBP6 SUOX SUPT3H SUSD3 SVIL SYCP1 SYN3 SYNJ2 SYPL1 SYT10 SYT4 SYT8 TACC1 TACR2 TAFA2 TAGLN3 TAS2R60 TASP1 TBC1D32 TBX3 TCIM TCIRG1 TECRL TENM2 TEX14 TEX9 TFAP2B TFAP2C TFF1 TFPI TGFA TGIF2-RAB5IF THBS1 THEMIS THOC1 THOC5 THUMPD3 TIAM1 TICRR TIMM22 TIPARP TJP1 TKTL2 TLR4 TMCC1 TMCO5A TMEM108 TMEM114 TMEM120B TMEM132B TMEM161B TMEM186 TMEM229B TMEM267 TMPRSS15 TMPRSS3 TOB1 TOMM7 TOX2 TP53I11 TP63 TPBG TPCN1 TPD52L1 TPH2 TPM3 TPRG1 TPSG1 TPST1 TPTE TRABD2A TRABD2B TRAK1 TRH TRIB1 TRIM26 TRIM32 TRIM42 TRIM55 TRIM64C TRMT5 TRMU TRPC7 TRPM2 TRPS1 TSBP1 TSKU TSPAN15 TSPAN5 TSPYL5 TTC16 TTC23 TTC39A TTC8 TUBA3E TUBGCP5 TUT4 TXNDC11 TYRP1 TYW5 UBALD1 UBE2F UBE2R2 UBE3D UBIAD1 UBTD1 UCK1 UFL1 UGGT2 UNC45A USP31 USP35 UTP18 UTP20 VAPB VASN VAV2 VAV3 VCAN VCX3A VDAC1 VKORC1 VN1R5 VPS26A VPS26C VRK2 VWC2 VWC2L VXN WAS WDR45B WDSUB1 WFIKKN2 WHRN WNK1 WWC1 WWC3 WWTR1 XBP1 XKR3 XKR8 XPO6 XXYLT1 XYLT1 XYLT2 YBEY YIPF5 ZBTB40 ZC3H12C ZC3H12D ZC3H7A ZDHHC20 ZDHHC21 ZFAND3 ZHX2 ZMIZ1 ZNF106 ZNF248 ZNF263 ZNF280D ZNF365 ZNF385B ZNF485 ZNF552 ZNF572 ZNF587 ZNF716 ZNF722 ZNF750 ZNF780B ZNRF1 ZPLD1 ZWINT
Column: aaz7249_Data_file_S2.xlsx-duplicate_genes_kept-ERa_24h_E2
Caption: aaz7249_Data_file_S2.xlsx

Genes (6): CXCL12 FKBP4 FMN1 GREB1 TFF1 TP53INP1
Column: aaz7249_Data_file_S3.xlsx-Sheet1-Unnamed_0
Caption: aaz7249_Data_file_S3.xlsx

Paper: PMC7274770 (part 2 of 2)
